Paper: PMC1636363
Source: Rummagene, which extracts columns of genes from supplementary tables. Genes are given as human symbols even where the study used another organism, and not in the table's order.

Column: nar_gkl590_Supplementary_table_1_revised.xls-Supplementary_Table_1-Unnamed_1
Caption: [Supplementary Data]
Genes (427): ALYREF, RPL27, LDHA, SPTBN1, PPIA, TXN, MKI67, DYNC1H1, COPG1, KRT7, HNRNPU, BASP1, STIP1, RPL3, SFPQ, RPS26, ANP32A, KRT17, RUVBL1, SRSF1, PGAM1, NAP1L1, RPS23, ACLY, NPM1, RANBP9, RPS12, FLNB, TUBB, SLC25A6, CCT3, HSD17B10, RBM14, RPL10A, CSE1L, YWHAH, RPS5, PFKP, PDCD5, RBBP4, RPL35A, EZR, ACTR2, SNRNP70, PSMA5, DHX9, MCM4, HARS1, RPL12, BUB3, YARS1, RBM28, COTL1, TARDBP, RPN1, EEF2, SRSF9, GEMIN5, LMNB2, SNRPA1, TMPO, KPNA2, CLTC, RPL11, CANX, RBBP7, CAP1, PPP2R1A, RPLP2, TALDO1, H1-4, RPS17, TKT, CFL1, RPS6, DDX5, SNRPB, PPP1CB, PABPC1, MDH2, RAD50, CCT7, RPL31, RAC1, RRS1, EEF1B2, LMNB1, FAU, RPL30, RPS11, RPL18A, PRDX1, NONO, STMN1, FTSJ3, SNRPD2, PARK7, RPL36AL, ALDOC, H1-5, H3C14, SMARCC1, HNRNPL, ATP5PO, CYCS, RPL34, SF3B3, TPP2, HNRNPF, HNRNPD, EIF4A1, PAICS, IQGAP1, TBCA, RAB1B, DNAJA1, SMC2, CLIC1, DDX23, HSPD1, ATP5F1A, SNRNP200, CALR, SF3A3, RPL13, RPL36, ADAR, PPP1CC, CBX5, MSH6, ITGB1, SF3A1, MSN, DKC1, EIF5A, VDAC3, ACTG1, NQO1, YWHAG, CPS1, H2BC26, ENO1, RRP12, HSPE1, SHMT2, BAZ1B, H2AC21, PSMC2, RPL26L1, SMARCA5, PA2G4, ACTN1, SRSF6, GOT2, HADHA, ELAVL1, LARS1, SF3B2, DDX3X, ATIC, TCOF1, RPS27A, HSPA4L, DSTN, HNRNPA0, SPTAN1, OXCT1, SRRM1, RPS8, RPS18, PDCD6, H2AZ2, HNRNPAB, RARS1, PSAT1, LGALS1, VDAC1, H2AC12, FSCN1, CS, DDX24, PDCD11, RPL7, ACTN4, ATP5F1B, ST13, UQCRC2, PRDX6, ILF2, MDH1, GLUD1, YWHAB, RPS2, TRAP1, RANBP2, MCM7, H2AC4, SEC22B, DNMT1, HNRNPA1, VDAC2, YBX3, ACTR3, PTBP1, RPS3, EEF1G, RSL1D1, SAFB, ANXA1, RAB1A, COX4I1, CDC5L, PFAS, MYH9, EPRS1, RPL4, H2BC12L, MATR3, TFRC, DDX27, ATP1A1, ANP32B, EIF3C, SYNCRIP, EIF2S3, TUBB6, RPS3A, DDX17, RPL7A, RPS4X, XRCC5, RPS25, MTA2, HDAC1, MYBBP1A, HSPA9, TUFM, PSMD2, SRSF2, DCLK3, XRCC6, RPSA, RPL8, AHCY, SUPT16H, NUP155, SERPINH1, FASN, HNRNPM, SLC3A2, SNRPA, CKB, DDX39A, ASS1, NME1, PKM, P4HB, RPL5, NNT, PCBP1, RPL6, KRT18, DDX46, PWP2, RPN2, FBL, PARP1, IPO5, MAT2A, DEK, SMC3, ASNS, S100A6, SSB, THRAP3, MYL6, AARS1, SRRM2, MTHFD1, RALY, YWHAQ, U2AF2, TOP1, PDIA6, HSPA8, CACYBP, SLC25A3, EIF4A3, TARS1, FABP5, PTMA, TUBA4A, GDI2, TPM3, CCT4, NASP, ETFA, KARS1, HNRNPA3, DDX47, HNRNPH3, GPI, VIM, FLNA, HNRNPC, RPS14, GANAB, PHGDH, CAPZB, SLC25A5, SFN, IARS1, H1-2, ERH, TPR, PABPC4, ACTA1, HINT1, TUBB3, PGK1, RPS19, FKBP4, RPL9, NACA, TAGLN2, DHX15, NUCLEOLIN, HSPB1, EEF1D, SSBP1, ACTB, LMNA, RPL18, SRSF3, TXNRD1, MTREX, HSPA5, TRA2B, HMGB1, UBA1, TCERG1, CHD4, AHNAK, CCT6A, EIF4B, PFN1, YWHAZ, H2BC13, H2BC21, NME2, HNRNPA2B1, HNRNPH1, RPS20, VCP, ANXA5, HYOU1, YWHAE, RAN, S100A4, CCAR1, SNRPB2, NSUN2, PRDX3, EEF1A2, NOP56, MAPRE1, HNRNPR, SF3B1, LDHB, PRKDC, PRDX2, PDCD6IP, RBMX, IDH1, GTF2I, IMPDH2, PPIB, SAFB2, RPL23, KPNB1, DDX21, COPA, VARS2, RPS16, HDAC2, ALDOA, XPO1, RANGAP1, HSP90AA1, ELOB, CCT5, EBNA1BP2, EIF4G1, PCNA, PGD, ANXA2, DIAPH1, API5, EIF3A, SET, PLS3, FH, RPS9, HSPA4, CCT2, G6PD, HNRNPK, TRIM28, PRPF8, KRT8, PHB1, RAB14, RPLP0, RPL23A, RBM39, PRKCSH, RUVBL2, HNRNPH2, CCT8, NUP160, GTPBP4, TCP1, SSRP1, AKR1B1, SMC1A, RPF2, RPS13

Column: nar_gkl590_Supplementary_table_1_revised.xls-Supplementary_Table_1-Unnamed_4
Caption: [Supplementary Data]
Genes (470): BASP1, CPS1, TLN1, PHGDH, GAPDH, TOP1, SLC25A3, CD44, STMN1, ACTR2, NACA, YBX3, MYH9, ATP5F1B, SNRNP40, VDAC2, PGD, RPS4X, DDX23, SNRPA, ANXA5, RPL36, TUBA1C, FLNA, TBCA, IARS1, TUBB4B, SF3A1, TPM3, CCT5, TCOF1, TARS1, MYL6, EIF3C, RPL23A, PPA1, TXNRD1, RBMX, TMPO, SMC1A, RANGAP1, HNRNPA3, DNAJC14, COX4I1, TRAP1, FKBP4, RAB7A, NAP1L1, HSP90B1, CCT7, SF3B2, ANXA2, PGK1, RUVBL1, SMARCC1, HNRNPA1, SMC3, FBL, NPM1, MKI67, NNT, EIF4A3, EEF1A2, ELAVL1, PA2G4, NASP, PTBP1, RAB1A, DEK, RAN, EIF4G1, ADAR, RPL7, H2BC21, HSPA4, PDIA3, RPL36AL, LGALS1, HDAC2, IPO5, PARP1, TUBA1A, H2BC13, NONO, ACTB, NAT10, MTHFD1, SSBP1, SARS1, H2AZ2, SF3A3, HNRNPK, RPL31, DDX24, ACTA1, NUP93, RAB1B, PTMA, HNRNPR, NSUN2, STIP1, HMGB1, KARS1, CS, PRDX2, FLNB, KPNB1, CKB, PEBP1, RPL13, MACROH2A1, NME1-NME2, RSL1D1, NUCLEOLIN, PRPF40A, CANX, RAB14, RPL6, YBX1, PSMC2, THRAP3, RPLP2, RPS3A, PUF60, RPS13, HNRNPA0, BUB3, SAFB, ATP5F1A, IMPDH2, RPL8, ALDOA, MAPRE1, ACTR3, HSPD1, PDIA6, XRCC5, CCT4, TRIM28, RPN2, PELP1, HNRNPD, ACLY, SHMT2, PABPC4, S100A4, H3C13, AKR1B1, RPS3, RBBP7, RPS14, ANXA1, SERBP1, GEMIN5, MCM4, RPS16, MDH2, RBBP4, AHNAK, HNRNPF, DHX15, RBM39, MAGOHB, YARS1, ANP32B, SET, DDX46, LARS1, VCP, SUPT16H, VIM, ACTN4, YWHAQ, CCT8, SPTAN1, SMC2, RPS8, MCM7, HNRNPDL, PPP2R1A, NUP155, YWHAH, RPL35A, PARK7, SERPINH1, RPL11, VDAC3, SFN, CAP1, RANBP2, HNRNPH1, ILF2, RPL5, RPS25, RPS19, H1-5, EZR, PRDX1, MAT2A, FASN, RPS6, ALDOC, PPP1CC, HSP90AA1, SF3B1, TPP2, RPS23, HYOU1, SYNCRIP, HSPA8, HSPE1, MDH1, HSPA9, PRDX6, RRP12, GLUD1, BAZ1B, ETFA, SMARCC2, AARS1, GANAB, ACTG1, GPI, PDCD5, NUMA1, CYCS, SRRM1, OXCT1, ITGB1, FABP5, SLC25A6, SRSF7, TUBA4A, DDX39B, FAU, CCT2, YWHAG, PFN1, U2AF2, YWHAE, DSTN, RPS17, SNRPA1, RPS12, SRRT, HNRNPAB, RAD50, PSMA5, SFPQ, MAP4, HSPA4L, ASS1, PDCD11, PAICS, S100A6, PCBP2, APOLD1, TUBA1B, EIF4A1, CACYBP, PKM, FH, YWHAB, EIF3A, BSG, HSD17B10, PABPC1, HNRNPH3, SRSF6, EIF3B, SPDYA, RPSA, RPL30, CFL1, CCT3, IQGAP1, HNRNPA2B1, RPS27A, UBA1, RAC1, ATIC, EBNA1BP2, SRSF1, API5, HNRNPH2, MTA2, HINT1, RRS1, TXN, RPL9, MATR3, KRT7, RPL23, MSH6, PRDX3, FUS, AHRR, EEF2, HSPB1, SND1, SRSF2, TARDBP, CALR, SNRPB, ATP1A1, SNRNP70, ANP32A, GTPBP4, CHD4, G6PD, RPLP0, RPS20, GOT2, RPL26L1, NUP160, UTP20, TCP1, PCNA, SPTBN1, PSAT1, FTSJ3, U2SURP, SMARCA4, EIF5A, HADHA, CAND1, ASNS, ILF3, RARS1, HSP90AB1, PLS3, TOP2A, PRPF6, DCLK3, UQCRC2, EIF4B, TFRC, DYNC1H1, SNRPB2, HNRNPM, RPL3, RPL27, PRPF8, PLEC, RPL18A, PCBP1, LDHA, RPL4, DKC1, LRPPRC, AHCY, DIAPH1, SRSF9, SMARCA5, FSCN1, SRRM2, CCAR1, RPN1, MYBBP1A, KHDRBS1, RPL10A, G3BP1, DNAJA1, RPL24, EIF2S3, DHX9, ERH, DDX17, VCL, RALY, SRSF3, TCERG1, PPIB, TPR, LMNB1, IDH1, HARS1, NQO1, H1-2, TALDO1, RPL12, MSN, XRCC6, RCC2, CLTC, PFKP, EFTUD2, RBM4, MARS1, LDHB, CDC5L, H1-4, PRPF19, HNRNPL, KHSRP, SLC3A2, RPF2, MTREX, RPS11, H2AC21, HNRNPU, SF3B3, RPL34, TKT, CCT6A, RBM28, PRKCSH, RCC1, KRT8, KPNA2, DNMT1, EPRS1, PSMD2, NOP56, CAPZB, RPS2, RANBP9, COTL1, ENO1, ELOB, SLC25A5, HEATR1, TPI1, HDAC1, SSB, ST13, TUBB6, HSPH1, PDS5A, EEF1B2, BRIX1, EEF1D, PFAS, SNRNP200, NOLC1, P4HB, PHB1, RPS5, GDI2, LMNB2, COPG1, RUVBL2, ALYREF, ACTN1, CSE1L, DDX39A, SAFB2, DDX27, NOP58, TUFM, HNRNPC, DDX21, DDX5, YWHAZ, PDCD6IP, CBX5, RPL18, LMNA, KRT18, COPA, HSPA5, PPIA, TRIP13, TRA2B, NOP2, RPS9, XPO1, RPL7A, SNRPD2, SSRP1
